Gene lists read by software from the paper's tables and supplementary files (Rummagene). Names were converted to human gene symbols, whatever the organism studied; row order is not kept.

Genes (15): CHEK1, RAD18, NUDT1, SETMAR, ATM, PCLAF, RIF1, ERCC1, RAD50, APEX1, RAD51, BRCA1, RAD52, RPA2, PARP1
Column: 13045_2025_Article_1684.nxml-Table_1-DNA-repair_proteins

Paper: PMC11921735
